Paper: PMC13780829
Gene lists read by software from the paper's tables and supplementary files (Rummagene). Names were converted to human gene symbols, whatever the organism studied; row order is not kept.

Column: v1.xml-Table_1-Gene
Genes (22): AHCY ALDH1L1 ATIC BHMT CBS FTCD GART GCLC GCLM GSS GSTA1 GSTA3 GSTA5 GSTM2 MAT1A MAT2A MTHFD1 MTHFR MTR PHGDH PSPH SHMT1

Column: v1.xml-Table_2-Gene
Genes (15): ACP5 ASAH1 ATP6V1H CLTC CTSA CTSL FUCA2 GLB1 GNS HEXA HEXB LIPA PSAP SLC29A1 TPP1

Column: v1.xml-Table_3-Gene
Genes (26): ADAM10 ADAMTSL1 APP CEMIP COL6A3 COLGALT1 CRTAP CTSA DNAJC10 FBN1 FN1 FUCA2 GALNT2 GANAB GAS6 GRN HSPA5 HYOU1 LAMC1 MFGE8 PDIA3 PDIA4 PDIA6 POGLUT3 PRDX4 UGGT1

Column: v1.xml-Table_5-GeneID
Genes (11): ACTB ACTN4 ALDOA CALR CALU CD44 GANAB MYH9 PGK1 PPIA STIP1

Column: media-2.xlsx-Table_S17_HT1080_sEV_DEPs-Supplementary_Table_S17_Differentially_expressed_proteins_in_sEVs_using_limma_package_in_R_for_R132C_versus_HT1080_-
Genes (2284): A1BG A2M AACS AAK1 AAMP AARS1 AASDHPPT ABCC1 ABCE1 ABHD14B ABI1 ABI3BP ABR ABRAXAS2 ACACA ACAN ACAP2 ACAT2 ACBD3 ACE ACHE ACLY ACO1 ACO2 ACOT7 ACP1 ACP5 ACSL4 ACSS2 ACTA1 ACTB ACTBL2 ACTN1 ACTN4 ACTR1A ACTR2 ACTR3 ACVR1 ADAM10 ADAM17 ADAM9 ADAMTS13 ADAMTS3 ADAMTS5 ADAMTSL2 ADAMTSL4 ADD1 ADD2 ADGRE5 ADGRG1 ADGRL2 ADH1C ADH5 ADI1 ADIPOQ ADK ADNP ADPRS ADRM1 ADSL ADSS2 AEBP1 AFM AFP AGFG1 AGFG2 AGL AGO2 AGRN AHCY AHCYL1 AHNAK AHSA1 AHSG AIDA AIMP2 AK1 AK2 AKR1A1 AKR1B1 AKR1B10 AKR1C1 AKR1C8 AKR1D1 AKR1E2 AKR7A2 AKR7L AKT2 ALAD ALB ALCAM ALDH16A1 ALDH1A1 ALDH1L1 ALDH7A1 ALDH8A1 ALDH9A1 ALDOA ALDOB ALDOC ALOX12 ALOX15 ALPL AMBP AMDHD1 AMH AMIGO2 AMPD2 AMY1A ANGPT1 ANGPTL2 ANGPTL3 ANGPTL6 ANGPTL7 ANK1 ANKFY1 ANKRD13A ANO6 ANOS1 ANP32A ANP32B ANP32E ANPEP ANTXR1 ANTXR2 ANXA1 ANXA11 ANXA2 ANXA3 ANXA4 ANXA5 ANXA6 ANXA7 ANXA8 AOC1 AOC3 AOX1 AP1B1 AP1G1 AP1M1 AP1M2 AP1S1 AP1S2 AP2A1 AP2A2 AP2B1 AP2M1 AP2S1 AP3B1 AP3B2 AP3D1 AP3M1 AP4S1 APAF1 APCS APEH APLP2 APMAP APOA1 APOA4 APOB APOC2 APOC3 APOE APOH APOM APP APPL1 APRT ARAF ARCN1 ARF1 ARF4 ARF5 ARF6 ARFGAP3 ARFGEF1 ARG1 ARHGAP1 ARHGAP18 ARHGAP45 ARHGDIA ARHGDIB ARHGEF1 ARHGEF2 ARHGEF7 ARIH1 ARIH2 ARL1 ARL2 ARL3 ARL4C ARL8B ARPC1A ARPC1B ARPC2 ARPC3 ARPC4 ARPC5 ARPC5L ARRB1 ARRB2 ARRDC1 ARSG AS3MT ASAH1 ASL ASNS ASPH ASPN ASS1 ATF6 ATG3 ATG5 ATG7 ATIC ATP1A1 ATP1B1 ATP1B3 ATP2B1 ATP2B4 ATP5F1A ATP5F1B ATP5F1C ATP5PO ATP6AP2 ATP6V1A ATP6V1B2 ATP6V1D ATP6V1E1 ATP6V1H ATP7B ATRN AXL B3GNT9 B4GALNT1 B4GALNT2 B4GALNT3 B4GALT1 B4GALT3 B4GALT4 B4GALT5 B4GAT1 BABAM2 BASP1 BAX BBOX1 BCAM BCHE BDH2 BGN BHMT BIN2 BKGD BLMH BLVRA BLVRB BMP1 BMP10 BMPER BPGM BPNT1 BPNT2 BSG BTF3 BTK BUB3 BZW1 C11orf68 C1QB C1QC C1QTNF3 C1QTNF5 C1R C1S C2 C3 C3orf52 C4A C4BPA C5 C6 C7 C8A C8B C9 CA1 CA3 CAB39 CACHD1 CACNA2D1 CACYBP CAD CADM1 CALD1 CALR CALU CAND1 CANX CAP1 CAP2 CAPG CAPN1 CAPN2 CAPN5 CAPNS1 CAPZA1 CAPZA2 CAPZB CARHSP1 CARM1 CARNS1 CARS1 CASK CASP3 CASP6 CAT CAV1 CBLN4 CBR1 CBS CCBE1 CCDC148 CCDC25 CCDC80 CCN1 CCN2 CCT2 CCT3 CCT4 CCT5 CCT6A CCT7 CCT8 CD109 CD151 CD163 CD276 CD36 CD44 CD46 CD47 CD55 CD59 CD63 CD70 CD81 CD82 CDC37 CDC42 CDC42BPB CDCP1 CDH11 CDH13 CDH19 CDH2 CDH23 CDH5 CDH6 CDK2 CDK6 CELF1 CELSR1 CEMIP CEMIP2 CEP162 CEP170 CERT1 CFB CFD CFH CFHR5 CFI CFL1 CFL2 CGAS CHAD CHI3L1 CHIA CHL1 CHMP1B CHMP2A CHMP3 CHMP4B CHMP6 CHMP7 CHORDC1 CHPF CHPF2 CHRD CHST1 CHST11 CHST14 CHST15 CHST3 CHSY1 CHSY3 CIAO1 CILP CILP2 CIT CKAP4 CKAP5 CKB CKM CLASP1 CLCA1 CLDN17 CLEC11A CLEC3B CLIC1 CLIC4 CLIP1 CLN5 CLNS1A CLSTN1 CLSTN3 CLTC CLU CLUH CMAS CMBL CMPK1 CNBP CNDP2 CNMD CNN2 CNN3 CNP CNTN1 CNTN2 CNTN3 CNTN4 CNTN5 CNTN6 CNTNAP4 COL10A1 COL11A1 COL12A1 COL14A1 COL15A1 COL16A1 COL18A1 COL1A1 COL1A2 COL21A1 COL2A1 COL3A1 COL4A1 COL4A2 COL5A1 COL5A2 COL5A3 COL6A1 COL6A2 COL6A3 COL6A5 COL6A6 COL9A1 COLEC10 COLGALT1 COMMD5 COMP COMT COPA COPB1 COPB2 COPG1 COPS2 COPS3 COPS4 COPS5 COPS6 COPS8 CORO1A CORO1B CORO1C COTL1 CP CPA1 CPA4 CPB2 CPD CPN1 CPNE3 CPNE8 CPOX CPPED1 CPQ CPS1 CR2 CRABP1 CRABP2 CREG1 CRIM1 CRK CRKL CRP CRTAC1 CRTAP CRYGC CRYM CRYZ CS CSAD CSDE1 CSE1L CSK CSNK1A1 CSNK1G1 CSNK2A1 CSPG4 CSRP1 CSRP3 CTBP1 CTHRC1 CTNNA1 CTNNB1 CTNND1 CTPS1 CTPS2 CTSA CTSB CTSC CTSD CTSK CTSL CTSV CTSZ CUL1 CUL2 CUL3 CUL4A CUL4B CUL5 CUTC CYB5R3 CYCS CYFIP1 CYFIP2 CYRIB CYTH1 CZIB DAG1 DARS1 DBH DBNL DCAF7 DCAF8 DCBLD2 DCD DCHS1 DCTN1 DCTN4 DCTN5 DCUN1D1 DCXR DDAH1 DDAH2 DDB1 DDC DDOST DDX1 DDX17 DDX19A DDX39B DDX3X DDX6 DENND10 DERA DHFR DHFR2 DHH DHRS11 DHRS2 DHX15 DHX9 DIAPH1 DIP2B DIPK2A DIPK2B DLG1 DLST DMBT1 DNAJA1 DNAJA2 DNAJB1 DNAJB11 DNAJB4 DNAJC10 DNAJC13 DNAJC3 DNM1L DNM2 DNM3 DNMT1 DNPEP DOCK10 DOCK2 DOCK7 DPP3 DPP8 DPP9 DPT DPYD DPYS DPYSL2 DPYSL3 DRG1 DRG2 DSG1 DSP DST DSTN DUSP23 DUSP9 DYNC1H1 DYNC1LI1 DYNLL1 ECHS1 ECM1 ECM2 ECPAS EDIL3 EEA1 EEF1A1 EEF1A2 EEF1B2 EEF1D EEF1G EEF2 EFEMP1 EFEMP2 EFHD2 EFNB1 EFTUD2 EGFLAM EGFR EHD1 EHD2 EHD3 EHD4 EIF1AX EIF2A EIF2B1 EIF2B3 EIF2S1 EIF2S2 EIF2S3 EIF3A EIF3B EIF3C EIF3D EIF3E EIF3F EIF3H EIF3I EIF3L EIF3M EIF4A1 EIF4A2 EIF4A3 EIF4E EIF4G1 EIF4H EIF5 EIF5A EIF6 ELAVL1 ELMO1 ELP1 ELP3 EMILIN3 EML1 EML2 EML3 EML4 ENAH ENG ENO1 ENO3 ENOPH1 ENOSF1 ENPP1 ENPP2 EPB41 EPB41L2 EPB41L3 EPB42 EPDR1 EPHA1 EPHA2 EPHA4 EPHB2 EPHB3 EPHB4 EPHX2 EPM2AIP1 EPN1 EPRS1 ERAP1 ERBIN ERLIN2 ERP29 ERP44 ESD ESM1 ESYT1 ETF1 ETFB EVA1A EXT1 EXT2 EXTL2 EXTL3 EZR F10 F11 F13A1 F13B F2 F5 F8 F9 FABP1 FABP3 FABP4 FABP5 FAF1 FAH FAHD2A FAM171A1 FAM20C FAM234A FAM3C FAP FARP1 FARSA FARSB FAS FASN FAT1 FAT2 FAT3 FAT4 FBLN1 FBLN2 FBLN5 FBLN7 FBN1 FBN2 FBP1 FBXO7 FCGBP FDPS FERMT2 FERMT3 FGA FGB FGFBP3 FGFR1 FGFRL1 FGG FGGY FGL1 FGL2 FH FHL1 FHL2 FJX1 FKBP10 FKBP1A FKBP4 FKBP9 FLG2 FLII FLNA FLNB FLNC FLOT1 FLOT2 FLT4 FMNL1 FMOD FN1 FNTA FRAS1 FREM2 FRY FSCN1 FST FSTL1 FSTL3 FTCD FTH1 FTL FUCA1 FUCA2 FUT8 G3BP1 G6PD GAA GABARAPL2 GAK GALE GALK1 GALK2 GALM GALNT1 GALNT10 GALNT18 GALNT2 GALNT5 GALNT6 GALNT7 GALT GAMT GANAB GAPDH GAPVD1 GARS1 GART GAS6 GBA1 GBA3 GBE1 GBP6 GC GCLC GCLM GCN1 GDF11 GDF15 GDF2 GDI1 GDI2 GET3 GFPT1 GFUS GGCT GGH GINM1 GIPC1 GIT1 GLB1 GLB1L GLCE GLG1 GLIPR2 GLO1 GLOD4 GLRX3 GLT8D1 GLUD1 GLUL GMDS GMFB GMFG GMPPA GMPPB GMPR2 GMPS GNA11 GNA13 GNAI1 GNAI2 GNAI3 GNAS GNB1 GNB2 GNB4 GNE GNPDA1 GNPNAT1 GNPTG GNS GOLGA7 GORASP2 GOT2 GPC1 GPC4 GPC6 GPCPD1 GPD1 GPD1L GPHN GPI GPS1 GPX1 GPX3 GRAMD1A GRB2 GRHPR GRK4 GRN GSK3A GSN GSPT1 GSR GSS GSTA1 GSTA3 GSTA5 GSTM1 GSTM2 GSTM3 GSTO1 GSTP1 GUCY1A1 GUCY1B1 GUK1 GUSB GXYLT1 GYG1 GYS1 GYS2 H1-2 H2AC11 H2AC21 H2AC25 H2AX H2AZ1 H2BC12L H2BC26 H3-3A H3-7 H4C1 H6PD HAAO HABP2 HADHB HAGH HAL HAPLN1 HARS1 HBA1 HBB HDAC1 HDAC6 HDGF HDLBP HEG1 HEPH HERC4 HEXA HEXB HGD HGFAC HHIP HHIPL1 HINT1 HK1 HK2 HK3 HLA-A HLA-B HLA-G HMBS HMCN1 HMCN2 HMGB1 HMGB2 HMGCS1 HNRNPA1 HNRNPA2B1 HNRNPA3 HNRNPAB HNRNPC HNRNPD HNRNPF HNRNPH1 HNRNPH3 HNRNPK HNRNPL HNRNPM HNRNPU HP HPD HPN HPRT1 HPSE HPX HRG HRNR HS2ST1 HS3ST3A1 HS6ST1 HSD17B4 HSP90AA1 HSP90AB1 HSP90B1 HSPA13 HSPA1A HSPA4 HSPA5 HSPA8 HSPA9 HSPB1 HSPBP1 HSPD1 HSPE1 HSPG2 HSPH1 HTRA1 HTT HUWE1 HYOU1 IARS1 IDE IDH1 IDH2 IDI1 IDUA IFIT5 IFNAR1 IGDCC4 IGF2 IGF2BP1 IGF2R IGFALS IGFBP1 IGFBP2 IGFBP3 IGFBP4 IGFBP5 IGFBP6 IGFBP7 IGLL5 IGSF3 IGSF8 IHH IL10RB IL1RAP IL6ST IL7R ILF2 ILF3 ILK IMPDH2 INHBA INPP5B INPP5D IPO11 IPO4 IPO5 IPO7 IPO9 IQGAP1 IREB2 ISLR ISOC1 IST1 ISYNA1 ITGA2 ITGA3 ITGA4 ITGA5 ITGA6 ITGAM ITGAV ITGB1 ITGB2 ITGB3 ITGB5 ITGBL1 ITIH1 ITIH2 ITIH3 ITIH4 ITIH5 JAG1 JAK3 JAM3 JCHAIN JUP KALRN KARS1 KAZALD1 KCTD11 KCTD12 KIAA0319L KIDINS220 KIF13B KIF1A KIF23 KIF2A KIF5B KIT KLKB1 KNG1 KPNA2 KPNB1 KRAS KRT1 KRT10 KRT14 KRT16 KRT18 KRT2 KRT5 KRT6A KRT78 KRT8 KRT80 KRT9 KYAT3 KYNU L3HYPDH LAMA1 LAMA2 LAMA3 LAMA4 LAMA5 LAMB1 LAMB2 LAMB3 LAMC1 LAMC2 LAMP1 LAMP2 LANCL1 LANCL2 LAP3 LARS1 LASP1 LCAT LCMT1 LCP1 LCP2 LCT LDHA LDHB LDLR LECT2 LFNG LGALS1 LGALS3 LGALS3BP LGALS8 LGALSL LGMN LHFPL2 LIMS1 LIN7C LIPA LMAN1 LMAN2 LMNA LOX LOXL1 LOXL2 LOXL3 LPA LPL LPP LRBA LRP1 LRP5 LRP6 LRPPRC LRRC17 LRRC59 LRRN1 LSM2 LSM3 LTA4H LTBP1 LTBP3 LTBP4 LTF LUM LY75 LYN LYPLA1 LYPLA2 LYZ M6PR MACF1 MACROH2A1 MAGED2 MAN1A1 MAN1C1 MAN2A1 MAN2A2 MAN2B1 MAN2C1 MANBA MAP2K1 MAP2K2 MAP2K3 MAP4K2 MAP4K4 MAPK1 MAPK14 MAPK3 MAPRE1 MAPRE2 MARCHF3 MARCKSL1 MARK2 MARS1 MASP1 MASP2 MAT1A MAT2A MAT2B MATN1 MATN2 MATN3 MATN4 MBP MBTPS1 MCAM MCM2 MCM5 MCM7 MCTS1 MDH1 MDH2 MDK ME1 MEAK7 MEGF10 MEGF8 MELTF MEMO1 MEP1A MET METRNL METTL13 METTL26 MFAP2 MFAP4 MFAP5 MFGE8 MGAT1 MGAT2 MGAT5 MIA MICAL1 MINDY3 MINPP1 MME MMP1 MMP14 MMP2 MMP9 MMRN1 MMS19 MOB1A MOB3A MOB4 MON2 MOV10 MPI MPP1 MPST MPZL1 MRC1 MRC2 MRI1 MSN MSRA MST1 MSTN MT-CO2 MT1E MT2A MTAP MTHFD1 MTHFR MTMR14 MTR MUCL1 MVP MXRA5 MXRA8 MYADM MYCBPAP MYH10 MYH9 MYL12A MYL6 MYLK MYO1B MYO1C MYO3B MYO9A MYOC MYOF NAA10 NAA15 NAA25 NAA50 NACA NADK2 NADSYN1 NAGA NAGK NAGLU NAMPT NANS NAP1L1 NAP1L4 NAPA NAPG NAPRT NAPSA NARS1 NAT1 NAT2 NBEAL2 NCAM1 NCAM2 NCEH1 NCK1 NCKAP1 NCSTN NDRG1 NDRG2 NDRG3 NDST1 NECAP2 NECTIN2 NECTIN3 NEDD4 NEK7 NEK9 NELL2 NEO1 NEU1 NF2 NFASC NFKB1 NIBAN1 NIBAN2 NID1 NID2 NLGN1 NLN NME2 NME3 NOG NOMO1 NONO NOP56 NOTCH1 NOTCH2 NOTCH3 NOTCH4 NPC2 NPEPL1 NPEPPS NPLOC4 NPM1 NPR3 NPTN NPTX1 NQO1 NRAS NRBP1 NRBP2 NRCAM NRDC NRP1 NRP2 NRXN1 NSF NT5C2 NTM NTN4 NUCKS1 NUCLEOLIN NUDC NUDCD1 NUDCD2 NUDCD3 NUDT12 NUDT14 NUDT3 NUDT4 NUMA1 NUMB NUTF2 OAF OARD1 OGA OGN OIT3 OLA1 OLFM1 OLFM2 OLFML3 OMA1 OMD OPLAH OSBP OSBPL11 OSBPL2 OSGEP OSMR OTUB1 OTULIN OXSR1 P3H1 P4HA1 P4HA2 P4HB PA2G4 PAAF1 PABPC1 PABPC4 PACS1 PACSIN2 PACSIN3 PAFAH1B1 PAFAH1B2 PAFAH1B3 PAH PAICS PAK2 PALS2 PAM PANK4 PAPLN PAPPA PAPSS1 PARD3 PARK7 PARVB PBLD PCBP1 PCBP2 PCDH12 PCDH17 PCDH18 PCDHGA12 PCDHGB5 PCDHGB7 PCDHGC3 PCMT1 PCNA PCOLCE PCOLCE2 PCSK6 PCYOX1 PCYOX1L PCYT2 PDCD10 PDCD6 PDCD6IP PDE5A PDGFC PDGFD PDGFRB PDIA3 PDIA4 PDIA5 PDIA6 PDLIM1 PDLIM5 PDXDC1 PDZK1 PEBP1 PEPD PFAS PFKFB1 PFKL PFKM PFKP PFN1 PFN2 PGAM1 PGAM4 PGD PGGT1B PGK1 PGLYRP2 PGM1 PGM2 PGM3 PGM5 PGPEP1 PHB1 PHB2 PHGDH PHLDA1 PI16 PICALM PIK3CG PIP4K2A PITHD1 PITPNB PKDCC PKHD1L1 PKLR PKM PKN1 PLA1A PLA2G15 PLA2G2D PLA2G4A PLA2G7 PLAA PLAT PLAU PLAUR PLBD2 PLCB3 PLCG2 PLD3 PLEC PLEK PLEKHB2 PLG PLOD1 PLOD2 PLOD3 PLP2 PLPBP PLS1 PLS3 PLSCR1 PLSCR3 PLTP PLVAP PLXDC2 PLXNA1 PLXNA2 PLXNA3 PLXNA4 PLXNB1 PLXNB2 PLXND1 PMM2 PNP PNPO POFUT4 POGLUT2 POLR2H POMGNT1 PON1 POSTN POTEJ PPA1 PPA2 PPAT PPCS PPFIBP2 PPIA PPIB PPIC PPID PPIE PPIL1 PPM1B PPM1F PPP1CA PPP1CB PPP1CC PPP1R3D PPP1R7 PPP2CA PPP2CB PPP2R1A PPP2R2A PPP2R5A PPP2R5C PPP2R5D PPP3CA PPP4R1 PPP6C PPT1 PPT2 PRCP PRDX1 PRDX2 PRDX3 PRDX4 PRDX6 PREP PRG4 PRKAA1 PRKAA2 PRKACA PRKACB PRKAG1 PRKAR1A PRKAR2A PRKAR2B PRKCA PRKCD PRKCSH PRKD2 PRKDC PRKG1 PRMT1 PRMT5 PRNP PROCR PROS1 PRPF19 PRPF8 PRPS1 PRPSAP1 PRRC1 PRSS23 PRXL2B PSAP PSAT1 PSMA1 PSMA2 PSMA3 PSMA4 PSMA5 PSMA6 PSMA7 PSMB1 PSMB10 PSMB2 PSMB3 PSMB4 PSMB5 PSMB6 PSMB7 PSMB8 PSMB9 PSMC1 PSMC2 PSMC3 PSMC4 PSMC5 PSMC6 PSMD1 PSMD11 PSMD12 PSMD13 PSMD14 PSMD2 PSMD3 PSMD4 PSMD5 PSMD6 PSMD7 PSMD8 PSME1 PSME2 PSMF1 PSPH PTBP1 PTGDS PTGES3 PTGFRN PTGR1 PTGR2 PTK2B PTK7 PTP4A1 PTPA PTPN11 PTPN6 PTPRD PTPRF PTPRG PTPRK PTPRM PTPRS PTX3 PUF60 PURA PUS7 PVR PXDN PXN PYCR3 PYGB PYGL PYGM PZP QARS1 QDPR QPCT QSOX1 QSOX2 RAB10 RAB11B RAB13 RAB14 RAB15 RAB18 RAB1A RAB1B RAB21 RAB23 RAB27A RAB27B RAB2A RAB31 RAB32 RAB35 RAB39A RAB3GAP2 RAB4A RAB5A RAB5B RAB5C RAB6A RAB7A RAB8A RAB8B RABGAP1 RABGGTA RAC1 RAC2 RACGAP1 RACK1 RAD23B RALA RALB RAN RANBP1 RANBP3 RANGAP1 RAP1A RAP1B RAP2B RAPGEF2 RARS1 RASA1 RASA3 RASGRP2 RASSF5 RBBP4 RBP1 RBP4 RBX1 RCC1 RCC2 RCN1 RDX RECK RELN RENBP RETN RFTN1 RGN RHAG RHCE RHEB RHOA RHOC RHOG RIC8A RNASE4 RND3 RNF123 RNF31 RNH1 RNPEP RO60 ROBO1 ROBO2 ROCK2 RP2 RPL10 RPL10A RPL11 RPL12 RPL13 RPL13A RPL14 RPL15 RPL17 RPL18 RPL18A RPL19 RPL21 RPL22 RPL23 RPL24 RPL26 RPL27 RPL27A RPL28 RPL29 RPL3 RPL30 RPL31 RPL32 RPL34 RPL35 RPL35A RPL36A RPL37A RPL4 RPL5 RPL6 RPL7 RPL7A RPL8 RPL9 RPLP0 RPLP2 RPN1 RPN2 RPS10 RPS11 RPS13 RPS14 RPS15 RPS15A RPS16 RPS17 RPS18 RPS19 RPS2 RPS20 RPS23 RPS24 RPS25 RPS26 RPS27 RPS27A RPS28 RPS3 RPS3A RPS4X RPS5 RPS6 RPS6KA3 RPS7 RPS8 RPS9 RPSA RRAGC RRAS RRAS2 RRBP1 RRM1 RSU1 RTCA RTCB RTN4 RUVBL1 RUVBL2 RYR3 S100A11 S100A12 SAE1 SAMHD1 SAR1B SARS1 SBDS SCARB1 SCARF2 SCFD1 SCIN SCLY SCRIB SCRN1 SCRN2 SCUBE2 SCYL1 SDC1 SDC4 SDCBP SDCCAG8 SDF2 SDHA SDK1 SDK2 SEC13 SEC14L2 SEC23A SEC23B SEC23IP SEC24C SEC24D SEC31A SELENBP1 SEMA3A SEMA3C SEMA3F SEMA3G SEMA4B SEMA4C SEMA4G SEMA5A SEMA6A SEMA6B SEMA6D SEMA7A SEPTIN10 SEPTIN11 SEPTIN2 SEPTIN7 SEPTIN8 SEPTIN9 SERINC5 SERPINA1 SERPINA10 SERPINA3 SERPINA4 SERPINA7 SERPINB12 SERPINB3 SERPINB6 SERPINB8 SERPINC1 SERPIND1 SERPINE1 SERPINE2 SERPINF1 SERPINF2 SERPING1 SERPINH1 SET SETD3 SF3B1 SF3B3 SFPQ SFRP1 SFRP4 SFXN1 SGSH SGTA SH3BGRL2 SH3BGRL3 SH3GL1 SH3GLB1 SHBG SHC1 SHMT1 SHMT2 SHTN1 SKIC2 SLC12A2 SLC14A1 SLC16A1 SLC16A3 SLC1A4 SLC1A5 SLC20A1 SLC25A3 SLC25A5 SLC25A6 SLC29A1 SLC2A1 SLC2A14 SLC30A1 SLC31A1 SLC38A1 SLC38A2 SLC39A10 SLC39A14 SLC3A2 SLC43A3 SLC44A1 SLC4A1 SLC4A7 SLC5A3 SLC6A6 SLC7A1 SLC7A11 SLC7A5 SLK SMAD2 SMC1A SMOC1 SMPD1 SMYD5 SND1 SNED1 SNRNP200 SNRNP70 SNRPB SNRPD1 SNRPD2 SNRPD3 SNRPE SNRPF SNRPG SNTB1 SNX12 SNX17 SNX2 SNX27 SNX3 SNX5 SNX6 SNX9 SOD1 SORD SORT1 SPAG9 SPARC SPARCL1 SPOCK1 SPOCK2 SPON1 SPON2 SPP2 SPTAN1 SPTB SPTBN1 SQSTM1 SRC SRGAP2 SRGN SRM SRP54 SRPX SRPX2 SRSF1 SRSF2 SRSF3 SRSF7 SSC5D SSRP1 ST13 ST3GAL6 ST6GAL1 ST8SIA4 STAB1 STAB2 STAMBP STARD10 STAT1 STAT3 STAT5B STAT6 STC1 STC2 STEAP3 STIP1 STK24 STK38L STOM STRAP STUB1 STX4 STXBP1 STXBP2 STXBP3 SULF2 SULT1C2 SULT1C4 SULT1E1 SVEP1 SYMPK SYNCRIP SYNJ1 SYTL4 TAGLN TAGLN2 TALDO1 TAOK3 TARDBP TARS1 TARS3 TBC1D17 TBC1D24 TBC1D8B TBCC TBCD TCAF1 TCP1 TCP11 TEK TENM2 TENM3 TENM4 TES TF TFG TFRC TG TGFB1 TGFB1I1 TGFB2 TGFBI TGFBR1 TGFBR2 TGFBR3 TGM2 THBS1 THBS2 THBS3 THBS4 THOP1 THSD4 THSD7A TIAL1 TIE1 TIMP1 TIMP2 TIMP3 TINAGL1 TIPRL TJP2 TK2 TKFC TKT TLN1 TLN2 TM9SF3 TMBIM1 TMED10 TMED9 TMEM109 TMEM132C TMEM132D TMEM33 TNC TNFAIP6 TNFRSF10B TNFRSF11B TNFSF9 TNIK TNN TNPO1 TNPO2 TNPO3 TNXB TOMM40 TOP1 TPBG TPI1 TPM3 TPMT TPP1 TPP2 TPT1 TRAF2 TRAP1 TRAPPC1 TRHDE TRIM25 TRIM28 TRIP13 TSG101 TSKU TSLIG1 TSPAN14 TSPAN4 TSPAN6 TSPAN9 TTC23L TTC27 TTC38 TTLL12 TTN TTYH3 TUBA1A TUBA1C TUBA4A TUBB TUBB1 TUBB2A TUBB3 TUBB4A TUBB4B TUBB6 TUBB8B TUFM TWF1 TWF2 TXN TXNDC17 TXNDC5 TXNL1 TXNRD1 UAP1 UBA1 UBA5 UBA6 UBASH3B UBE2D3 UBE2H UBE2I UBE2K UBE2L3 UBE2M UBE2N UBE2O UBE2V1 UBE2V2 UBE2Z UBE4A UBE4B UBL5 UBR4 UFC1 UGDH UGGT1 UGGT2 UGP2 UMPS UNC13D UNC45A UNC5C UPB1 UPF1 UPP2 UROC1 UROD USO1 USP12 USP14 USP15 USP35 USP47 USP5 USP7 USP9X UXS1 VAPA VARS1 VASN VASP VAT1 VAV1 VBP1 VCAM1 VCAN VCL VCP VDAC1 VDAC2 VDAC3 VEGFC VIL1 VIM VLDLR VNN1 VPS13C VPS16 VPS26A VPS26B VPS29 VPS35 VPS35L VPS36 VPS4A VPS4B VTA1 VTN VWF WARS1 WASF2 WBP2 WDFY1 WDR1 WDR48 WDR77 WDR82 WDR87 WDR91 WFIKKN2 WNT5A XDH XPNPEP1 XPO1 XPO5 XPO7 XPOT XRCC5 XRCC6 XYLB XYLT2 YARS1 YBX1 YES1 YKT6 YWHAB YWHAE YWHAG YWHAH YWHAQ YWHAZ ZDHHC5 ZNF219 ZNF366 ZYX

Column: media-2.xlsx-Table_S18_U87_sEV_DEPs-Supplementary_Table_S18_Differentially_expressed_proteins_using_limma_package_in_R_for_R132H_-_vs_U87MG_WT
Genes (1823): A2M AAMP AARS1 AASDHPPT ABCB1 ABCE1 ABI3BP ACAA1 ACAN ACAP2 ACAT2 ACE ACHE ACLY ACO1 ACOT7 ACP1 ACP5 ACP7 ACSL4 ACSS2 ACTA2 ACTB ACTN1 ACTN4 ACTR1A ACTR2 ACTR3 ADAM10 ADAMTS1 ADAMTS13 ADAMTS5 ADAMTSL1 ADAMTSL2 ADAMTSL4 ADD1 ADGRL2 ADH1C ADH5 ADI1 ADK ADPRS ADRM1 ADSL AEBP1 AFM AFP AGFG1 AGFG2 AGL AGO2 AGRN AHCY AHCYL1 AHNAK AHSA1 AHSG AK1 AKR1A1 AKR1B1 AKR1B10 AKR1C1 AKR1C8 AKR1D1 AKR1E2 AKR7L AKT2 ALAD ALB ALCAM ALDH16A1 ALDH1A1 ALDH1A3 ALDH1L1 ALDH7A1 ALDH8A1 ALDH9A1 ALDOA ALDOB ALDOC ALOX15 ALPL AMBP AMDHD1 AMH AMOTL2 AMPD2 AMY1A ANGPT1 ANGPTL1 ANGPTL2 ANGPTL3 ANGPTL6 ANGPTL7 ANKRD13A ANTXR1 ANTXR2 ANXA1 ANXA2 ANXA5 AOC3 AOX1 AP1B1 AP1G1 AP1M1 AP1S1 AP1S2 AP2A1 AP2A2 AP2B1 AP2M1 AP2S1 APCS APEH APEX1 APMAP APOA1 APOA4 APOB APOC2 APOC3 APOE APOH APOM APP APPL1 APRT ARCN1 ARF1 ARF4 ARF6 ARFGAP3 ARG1 ARHGAP1 ARHGAP18 ARHGAP45 ARHGDIA ARHGDIB ARHGEF17 ARL1 ARL2 ARL3 ARL8B ARPC1A ARPC1B ARPC2 ARPC3 ARPC4 ARPC5 ARPC5L ARR3 ARRB1 ARSB ARSG ART3 AS3MT ASAH1 ASAP2 ASL ASNS ASPH ASPN ASS1 ATF6 ATG3 ATG7 ATIC ATP1A1 ATP1B3 ATP2B4 ATP5F1A ATP5F1B ATP6AP2 ATP6V1A ATP6V1B2 ATP6V1C1 ATP6V1D ATP6V1E1 ATP6V1H ATRN ATXN10 ATXN2 AXL B3GALNT1 B3GAT3 B3GNT2 B3GNT9 B4GALNT1 B4GALT1 B4GALT4 B4GALT5 B4GAT1 BASP1 BAX BBOX1 BCAM BCHE BGN BHMT BHMT2 BKGD BLMH BLVRA BLVRB BMP1 BMP10 BPGM BPNT1 BPNT2 BRD9 BSG BTK BUB3 BZW1 BZW2 C1QTNF3 C1R C1S C2 C3 C4A C4BPA C5 C6 C7 C8A C8B C9 CA2 CA3 CAB39 CACHD1 CACNA2D1 CACYBP CAD CALD1 CALR CAMK1 CAND1 CAP1 CAP2 CAPN1 CAPN2 CAPNS1 CAPZA1 CAPZA2 CAPZB CARHSP1 CARM1 CASP3 CASP6 CAT CBFB CBLN4 CBR1 CBS CCDC22 CCDC25 CCDC80 CCN2 CCS CCT2 CCT3 CCT4 CCT5 CCT6A CCT7 CCT8 CD109 CD151 CD163 CD276 CD44 CD9 CDC37 CDC42 CDH11 CDH13 CDH15 CDH2 CDH5 CDH6 CDK2 CDON CEMIP CFAP100 CFB CFD CFH CFI CFL1 CFL2 CHAD CHI3L1 CHIA CHID1 CHL1 CHMP1B CHRD CHRDL1 CHST11 CHST12 CHST14 CHST15 CHST3 CIBAR1 CILP CILP2 CKAP5 CKB CKM CLASP1 CLEC11A CLEC3B CLIC1 CLIC4 CLIP1 CLN5 CLSTN1 CLTC CLU CMBL CMPK1 CNBP CNDP2 CNN2 CNN3 CNOT1 CNP CNTN1 CNTN2 CNTN3 CNTN4 CNTN5 CNTN6 COASY COL10A1 COL11A1 COL11A2 COL12A1 COL14A1 COL15A1 COL18A1 COL1A1 COL1A2 COL21A1 COL2A1 COL3A1 COL4A1 COL5A1 COL5A2 COL6A1 COL6A2 COL6A3 COL6A6 COL7A1 COL8A1 COL9A1 COLEC10 COLEC11 COLGALT1 COMMD3 COMMD7 COMP COMT COPA COPB1 COPB2 COPG1 COPS2 COPS3 COPS4 COPS5 COPS6 COPS7A COPS7B COPS8 CORO1A CORO1B CORO1C COTL1 CP CPA1 CPA4 CPB2 CPD CPN1 CPOX CPPED1 CPQ CPS1 CR2 CRABP1 CRABP2 CRIPT CRK CRKL CRTAC1 CRTAP CRTC1 CRYAB CRYZ CSAD CSE1L CSK CSPG4 CSRP1 CTBP1 CTHRC1 CTNNA1 CTNNB1 CTNND1 CTPS1 CTPS2 CTSA CTSB CTSC CTSD CTSF CTSK CTSL CTSS CTSV CTSZ CUL1 CUL2 CUL3 CUL4A CUL4B CUL5 CYB5R3 CYFIP1 CYRIB CZIB DAG1 DAPK2 DARS1 DBH DBN1 DCBLD2 DCC DCD DCHS1 DCN DCTN1 DCTN2 DCUN1D1 DCXR DDAH1 DDAH2 DDB1 DDC DDI2 DDR1 DDX1 DDX17 DDX39A DDX39B DDX3X DENND10 DERA DHFR DHRS11 DHX15 DIAPH1 DIPK2A DIPK2B DLD DMBT1 DNAH11 DNAJA1 DNAJA2 DNAJB11 DNAJC10 DNAJC3 DNAJC7 DNM1L DNM2 DNM3 DNPEP DPP3 DPP9 DPT DPYD DPYS DPYSL2 DPYSL3 DSC1 DSTN DUSP23 DUSP3 DUSP9 DYNC1H1 DYNC1I2 DYNLL2 ECM1 ECM2 EDIL3 EEA1 EEF1A1 EEF1A2 EEF1D EEF1G EEF2 EFEMP1 EFEMP2 EFHD2 EGFLAM EGFR EHD1 EHD2 EHD3 EIF1AX EIF2S1 EIF2S2 EIF2S3 EIF3A EIF3B EIF3C EIF3E EIF3F EIF3I EIF3L EIF4A1 EIF4A2 EIF4A3 EIF4E EIF4G1 EIF4G2 EIF5 EIF5A EIF6 ELAVL1 ELOB ELOC EMILIN2 EMILIN3 EML2 ENAH ENO1 ENO3 ENOSF1 ENPP1 ENPP2 EPB41 EPB41L2 EPDR1 EPHA4 EPHB2 EPHB3 EPHB4 EPHX2 EPRS1 EPS15 ERAP1 ERP44 ESD ESYT1 ETF1 EXT1 EXT2 EXTL2 EXTL3 EZR F10 F11 F13A1 F13B F2 F5 F8 F9 FABP1 FABP3 FABP4 FABP5 FAH FAHD2A FAM114A2 FAM20C FAM3C FAP FARSB FASN FAT1 FAT2 FAT3 FAT4 FBLN1 FBLN2 FBLN5 FBLN7 FBN1 FBN2 FBP1 FBXO7 FCGBP FDPS FEN1 FERMT2 FERMT3 FGA FGB FGG FGGY FGL1 FH FHL1 FHOD1 FIS1 FKBP3 FKBP4 FKBP9 FLAD1 FLII FLNA FLNB FLNC FLT4 FMOD FN1 FN3KRP FNTA FSCN1 FSTL1 FSTL3 FTCD FTH1 FUBP1 FUCA1 FUCA2 FUT8 G6PD GAA GAL3ST1 GALE GALK1 GALK2 GALM GALNT1 GALNT10 GALNT18 GALNT2 GALNT5 GALNT7 GALT GAMT GANAB GAPDH GARS1 GART GAS6 GASK1A GBA1 GBA3 GBE1 GBP6 GC GCLC GCLM GCN1 GDF15 GDI1 GDI2 GET3 GFPT1 GFRA2 GFUS GGCT GGH GIPC1 GLA GLB1 GLB1L GLCE GLG1 GLIPR2 GLO1 GLOD4 GLRX3 GLT8D1 GLUD1 GMDS GMFB GMPPA GMPPB GMPR2 GMPS GNAI2 GNAI3 GNAS GNB1 GNB2 GNB4 GNE GNL1 GNPDA1 GNPNAT1 GNPTG GNS GORASP2 GPC1 GPC6 GPD1 GPD1L GPI GPS1 GPX1 GPX3 GRB2 GREM1 GRHPR GRN GSN GSPT1 GSR GSS GSTA1 GSTA4 GSTA5 GSTM1 GSTM2 GSTO1 GSTP1 GUCY1A1 GUCY1B1 GUK1 GUSB GYG1 H1-4 H2AC12 H2BC10 H3-4 H4C16 H6PD HAAO HABP2 HAGH HAL HAPLN1 HARS1 HBA2 HBB HBD HBE1 HDHD2 HEBP1 HEPH HERC4 HEXA HEXB HGD HGFAC HIKESHI HINT1 HK1 HK3 HLA-A HMBS HMCN1 HMCN2 HMGB1 HMGB2 HMGCS1 HNRNPA1 HNRNPA2B1 HNRNPA3 HNRNPAB HNRNPC HNRNPD HNRNPF HNRNPH1 HNRNPK HNRNPL HNRNPM HNRNPU HP HPCAL1 HPD HPN HPRT1 HPX HS3ST3A1 HSD17B4 HSP90AA1 HSP90AB1 HSP90B1 HSPA13 HSPA1A HSPA1L HSPA2 HSPA4 HSPA5 HSPA8 HSPB1 HSPBP1 HSPD1 HSPG2 HSPH1 HTRA1 HUWE1 HYOU1 IARS1 ICOSLG IDE IDH1 IDI1 IFI30 IFT38 IGDCC4 IGF1 IGF2 IGF2R IGFALS IGFBP2 IGFBP3 IGFBP4 IGFBP5 IGFBP6 IGFBP7 IGLL1 IGLL5 IHH IL1RAP IL6ST ILF2 ILF3 ILK IMPDH2 INPP5B IPO4 IPO5 IPO7 IPO9 IQGAP1 IQGAP2 IREB2 ISLR ISOC1 IST1 ISYNA1 ITGA2 ITGA3 ITGA5 ITGAM ITGAV ITGB1 ITGB2 ITGB3 ITGB7 ITIH1 ITIH2 ITIH3 ITIH4 ITIH5 ITM2B JAG1 JCHAIN KALRN KARS1 KAZALD1 KCTD12 KERA KHSRP KIAA0319L KIF1A KIF5B KIT KLC2 KLKB1 KNG1 KPNA1 KPNA4 KPNB1 KRT1 KRT10 KRT13 KRT14 KRT16 KRT2 KRT5 KRT6A KRT9 KRTDAP KYNU LAMA1 LAMA2 LAMA3 LAMA4 LAMA5 LAMB1 LAMB2 LAMC1 LAMP2 LANCL1 LANCL2 LAP3 LARS1 LASP1 LCAT LCMT1 LCP1 LCP2 LDHA LDHB LDLR LFNG LGALS1 LGALS3 LGALS3BP LGALS8 LGALSL LGMN LIMS1 LIPA LIPC LMAN1 LMAN2 LMNA LOX LOXL1 LOXL2 LPA LPL LPP LRBA LRP1 LRP5 LRRC40 LRRN1 LSM6 LTA4H LTBP1 LTBP3 LTBP4 LTF LUM LY96 LYPLA1 LYPLA2 MACROD1 MAGED2 MAN1A1 MAN1B1 MAN1C1 MAN2A1 MAN2A2 MAN2B1 MANBA MAP1B MAP2K1 MAP2K3 MAPK1 MAPK14 MAPK3 MAPK9 MAPKAPK2 MAPRE1 MAPRE2 MARCKS MASP1 MASP2 MAT1A MAT2A MAT2B MATN1 MATN2 MATN3 MATN4 MBTPS1 MDGA1 MDH1 MDH2 ME1 MEGF10 MEGF8 MEMO1 MEP1A MET METRNL MFAP2 MFAP4 MFAP5 MFGE8 MGAT1 MGAT2 MGAT5 MIA MINDY3 MINPP1 MLEC MMP1 MMP13 MMP14 MMP19 MMP2 MMP3 MMP9 MMRN1 MOB1A MON2 MPI MPP1 MPST MRC1 MRC2 MRI1 MSN MSRA MST1 MSTN MT1E MTAP MTHFD1 MTHFR MTMR14 MTPN MTR MUC6 MVP MXRA5 MXRA8 MYH10 MYH6 MYH9 MYL12A MYL6 MYLK MYOC NAA15 NAA20 NAA25 NAA50 NACA NADK2 NADSYN1 NAE1 NAGA NAGK NAGLU NAMPT NANS NAP1L1 NAPA NAPG NAPSA NARS1 NAT1 NAT2 NAXD NCAM1 NCAM2 NCBP1 NCF1 NCKAP1 NDRG2 NDST1 NDST2 NDST3 NECAP2 NEDD4 NEDD8 NELL2 NEO1 NEU1 NFASC NHLRC2 NIBAN1 NIBAN2 NID1 NID2 NIT1 NIT2 NLN NME1 NME2 NME3 NMRAL1 NMT2 NOMO2 NOTCH1 NOTCH2 NOTCH3 NPC2 NPEPL1 NPEPPS NPL NPLOC4 NPM1 NPTX1 NQO1 NRAS NRBP1 NRCAM NRDC NRP1 NRP2 NRXN1 NSF NT5C2 NT5E NUBP2 NUCB1 NUCLEOLIN NUDC NUDCD1 NUDCD2 NUDT12 NUDT14 NUDT2 NUDT3 NUDT5 NUTF2 NXN OARD1 OGA OGN OIT3 OLA1 OLFM1 OLFM2 OLFML3 OMD OR6C76 OSBP OSMR OSTF1 OTUB1 OTUD6B OXSR1 P3H1 P4HA1 P4HA2 P4HB PA2G4 PAAF1 PABPC1 PABPC4 PACS1 PACSIN2 PAFAH1B1 PAFAH1B2 PAFAH1B3 PAH PAICS PAK2 PALS2 PAM PAMR1 PANK4 PAPLN PAPPA PARK7 PARVA PARVB PBLD PCBD1 PCBP1 PCBP2 PCDH12 PCDH17 PCDH18 PCDH19 PCDHGA10 PCDHGB5 PCDHGC3 PCMT1 PCNA PCOLCE PCOLCE2 PCSK1 PCSK5 PCSK6 PCTP PCYOX1 PCYOX1L PCYT2 PDCD10 PDCD6 PDCD6IP PDCL3 PDE3A PDE5A PDGFC PDGFD PDGFRB PDIA3 PDIA4 PDIA6 PDLIM1 PDLIM5 PDXDC1 PDXP PDZK1 PEA15 PEAR1 PEBP1 PEF1 PEG10 PEPD PFAS PFKL PFKM PFKP PFN1 PFN2 PGAM1 PGD PGGT1B PGK1 PGLS PGLYRP2 PGM1 PGM2 PGM2L1 PGM3 PGM5 PHGDH PHPT1 PHYHD1 PI15 PI16 PICALM PIP4K2A PITPNB PITPNC1 PKD1 PKDCC PKHD1L1 PKLR PKM PKN1 PLA1A PLA2G2D PLA2G7 PLAA PLAU PLBD2 PLCB3 PLCG2 PLD3 PLEC PLEK PLG PLIN3 PLOD1 PLOD2 PLOD3 PLS1 PLS3 PLTP PLVAP PLXDC1 PLXDC2 PLXNA1 PLXNA2 PLXNA3 PLXNA4 PLXNB1 PLXNB2 PLXND1 PM20D1 PMM2 PNP PNPO POGLUT2 POGLUT3 POLR2H POSTN PPA1 PPCS PPIA PPIB PPIC PPID PPIE PPM1A PPM1B PPM1F PPME1 PPP1CA PPP1CB PPP1CC PPP1R12A PPP1R3D PPP1R7 PPP2CB PPP2R1A PPP2R2A PPP2R5A PPP2R5E PPP3CA PPP3CC PPP5C PPP6C PPP6R3 PPT1 PRDX1 PRDX2 PRDX3 PRDX4 PRDX6 PREP PRG4 PRKACA PRKACB PRKAR1A PRKAR2A PRKAR2B PRKCB PRKCSH PRKG1 PRMT1 PRMT5 PROS1 PRPS1 PRPSAP1 PRRC1 PRSS23 PRXL2B PSAP PSAT1 PSMA1 PSMA2 PSMA3 PSMA4 PSMA5 PSMA6 PSMA7 PSMB1 PSMB10 PSMB2 PSMB3 PSMB4 PSMB5 PSMB6 PSMB7 PSMB8 PSMB9 PSMC1 PSMC2 PSMC3 PSMC4 PSMC5 PSMC6 PSMD1 PSMD10 PSMD11 PSMD12 PSMD13 PSMD14 PSMD2 PSMD3 PSMD4 PSMD5 PSMD6 PSMD7 PSMD8 PSME1 PSME2 PSMF1 PSMG3 PSPH PTBP1 PTGES3 PTGFRN PTGR1 PTGR2 PTK2 PTK2B PTK7 PTN PTP4A1 PTPA PTPN11 PTPN6 PTPRB PTPRD PTPRF PTPRK PTPRM PTPRS PTPRZ1 PTX3 PUF60 PURA PXDN PYGB PYGL PYGM PZP QARS1 QDPR QNG1 QPCT QSOX1 QSOX2 RAB10 RAB11B RAB14 RAB18 RAB1A RAB1B RAB21 RAB27B RAB2A RAB32 RAB35 RAB3D RAB4A RAB5A RAB5B RAB5C RAB6B RAB7A RAB8A RAB8B RABGAP1 RABGGTA RABGGTB RABL6 RAC1 RAC2 RACK1 RALA RAN RANBP1 RAP1A RAP1B RAP1GDS1 RAP2B RARS1 RASA1 RASGRP2 RBBP4 RBP1 RBP4 RCN3 RDX RECK RELN RFNG RGN RHOA RHOG RIC8A RNASE4 RNF123 RNPEP RO60 ROBO1 ROBO2 ROCK2 RPIA RPL11 RPL14 RPL18 RPL18A RPL24 RPL27A RPL3 RPLP0 RPN2 RPS10 RPS14 RPS15A RPS16 RPS18 RPS2 RPS20 RPS25 RPS27A RPS3 RPS3A RPS4X RPS6KA3 RPS7 RPS8 RPS9 RPSA RRBP1 RRM1 RSU1 RTCA RTCB RUFY1 RUVBL1 RUVBL2 S100A1 S100A6 SAR1B SARS1 SBDS SCFD1 SCIN SCRN2 SCRN3 SCUBE2 SCYL2 SDC4 SDK1 SDK2 SEC14L2 SEC23A SEC23IP SEC24D SEC31A SELENBP1 SEMA3A SEMA3C SEMA3F SEMA3G SEMA4B SEMA4C SEMA4D SEMA4G SEMA5A SEMA6A SEMA6B SEMA6C SEMA6D SEMA7A SEPHS1 SEPTIN1 SEPTIN11 SEPTIN2 SEPTIN7 SEPTIN8 SEPTIN9 SERPINA10 SERPINA7 SERPINB6 SERPINB8 SERPINC1 SERPIND1 SERPINE1 SERPINE2 SERPINF1 SERPINF2 SERPING1 SERPINH1 SETBP1 SFPQ SFRP4 SFTPB SGCE SGTA SH3BGRL2 SH3BGRL3 SH3GL1 SH3GLB1 SHBG SHMT1 SHTN1 SIL1 SIRT2 SKP1 SLC16A1 SLC1A5 SLC25A3 SLC25A4 SLC29A1 SLC2A1 SLC39A14 SLC3A2 SLC4A9 SLITRK4 SLK SMOC1 SMOC2 SMPD1 SMS SND1 SNED1 SNRPD2 SNX1 SNX12 SNX2 SNX27 SNX3 SNX4 SNX5 SNX6 SOD1 SORD SORL1 SORT1 SPAG9 SPARC SPARCL1 SPHK2 SPOCK1 SPON1 SPON2 SPP1 SPP2 SPTAN1 SPTBN1 SRI SRM SRP68 SRPRA SRPX SRPX2 SRSF1 SRSF2 SSB SSC5D ST13 ST14 ST3GAL1 ST8SIA4 STAB1 STAB2 STARD10 STAT1 STAT3 STAT5B STAT6 STC1 STC2 STEAP3 STIP1 STK24 STK26 STK38L STOM STRAP STXBP2 STXBP3 SULT1C2 SULT1C4 SULT1E1 SUMF2 SVEP1 SWAP70 SYNCRIP TAGLN TAGLN2 TALDO1 TAOK3 TARDBP TARS1 TAS2R1 TATDN1 TBC1D13 TBC1D15 TBC1D17 TBC1D4 TBC1D8B TCAF1 TCN2 TCP1 TEK TENM3 TENM4 TES TF TFG TFIP11 TFPI TFPI2 TFRC TG TGFB1 TGFB1I1 TGFB2 TGFBI TGFBR3 THBS1 THBS2 THBS3 THBS4 THOP1 TIE1 TIFAB TIMP1 TIMP2 TIMP3 TIMP4 TINAGL1 TIPRL TKFC TKT TLN1 TLN2 TMEM132C TMEM132E TMEM214 TMOD2 TNC TNFAIP6 TNFAIP8 TNN TNPO1 TNPO2 TNPO3 TNXB TPI1 TPM1 TPM3 TPM4 TPP1 TPP2 TPST1 TPT1 TRAP1 TRAPPC1 TRAPPC3 TRIOBP TSG101 TSLIG1 TSN TTC39C TTLL12 TTN TUBA1A TUBA4A TUBB TUBB1 TUBB2A TUBB4A TUBB4B TUBB6 TWF1 TWF2 TXN TXNDC12 TXNDC17 TXNDC5 TXNL1 TXNRD1 UAP1 UBA1 UBA3 UBA5 UBA6 UBE2D3 UBE2I UBE2K UBE2L3 UBE2M UBE2N UBE2O UBE2V1 UBE2V2 UBE2Z UBE4A UBE4B UBL5 UCHL1 UCHL3 UFC1 UFD1 UGDH UGGT1 UGP2 UMPS UNC13D UNC45A UNC5C UPB1 UPF1 UPP1 UROC1 USO1 USP14 USP15 USP47 USP5 USP9X VARS1 VASN VASP VAT1 VAV1 VBP1 VCAM1 VCAN VCL VCP VIL1 VIM VLDLR VNN1 VPS25 VPS26A VPS29 VPS35 VPS4A VPS4B VTA1 VTN VWF WARS1 WBP2 WDFY1 WDR1 WDR11 WDR48 WFIKKN2 WNK2 WNT5A XDH XPNPEP1 XPO1 XPO5 XPO7 XPOT XYLB XYLT1 XYLT2 YARS1 YES1 YKT6 YWHAB YWHAE YWHAG YWHAH YWHAQ YWHAZ ZER1 ZNF860

Column: media-2.xlsx-Table_S22-Supplementary_Table_S22_Differential_peptide_expression_analysis_in_U87MG_WT_cells_treated_with_sEVs_from_U87MG_R132H_-_or_U87MG_WT
Genes (24): ACTB ACTN1 ACTN3 ACTN4 ALDOA C6orf58 CALR CALU CD44 EEF1G EEF2 GANAB LMNA MAP1B MYH9 NQO1 PCBP2 PGK1 PLAUR PLIN1 POTEE PPIA PPIB STIP1
